Paper: PMC6023530
Source: Rummagene, which extracts columns of genes from supplementary tables. Genes are given as human symbols even where the study used another organism, and not in the table's order.

Column: jpm-08-00013.nxml--TOP_1_Mutated_Gene_Variant_Number
Caption: genes were distributed in EGFR L858R and EGFR exon 19del tumors, as shown in **Table 5**  Mutation Distribution of Top Three Mutated Genes between EGFR L858R and EGFR exon 19delPKHD1189ARID1A1311FAT176TP5353PIK3CANOTCH28TNK24RB121NF1PTCH1IKBKETGFBR2PTPRT
Genes (8): ARID1A, PTCH1, PIK3CA, PKHD1, TP53, PTPRT, TGFBR2, FAT1

Column: jpm-08-00013.nxml--TOP_3_Mutated_Gene_Variant_Number
Genes (7): NLRP1, JAK2, BRCA2, RET, MAML2, RPS6KA2, AXIN2

Column: jpm-08-00013.nxml--Pathway_Biological_Function
Genes (46): BLNK, CCND2, MAML2, RET, CARD11, NUP214, SPEN, BCL11B, BRCA2, JAK3, CDK12, CCND1, JAK2, IKBKB, SUFU, SMO, APC, AURKA, ABL1, CCND3, RASA1, REL, NOTCH4, BIRC3, AXIN2, RICTOR, RPS6KA2, ACVR2A, PIK3R2, BUB1B, TSC2, TFE3, ATM, NLRP1, ETV4, PTPRD, ROS1, TYK2, RNF43, NUMA1, CDKN1A, SMAD4, TNFAIP3, CDKN2A, STK36, CHEK1

Column: jpm-08-00013.nxml--Gene
Genes (13): PKHD1, NF1, RB1, TP53, PTCH1, IKBKE, TNK2, PTPRT, TGFBR2, PIK3CA, ARID1A, FAT1, NOTCH2
